Paper: PMC12667929 (part 1 of 3)
Source: Rummagene, which extracts columns of genes from supplementary tables. Genes are given as human symbols even where the study used another organism, and not in the table's order.

Column: media-1.pdf-21-Flag
Genes (7): GAPDH SMARCB1 NUP93 NUP153 NUP214 SMARCA4 NUP133

Column: media-1.pdf-22-FANCF
Genes (11): RBM39 PARP1 APEX2 XRCC1 FEN1 POLQ BRCA2 BRCA1 HMCES FANCG LIG3

Column: media-2.xlsx-Sheet1-Unnamed_2
Genes (1472): KPNA2 RBBP4 ZDHHC5 NOP58 PQBP1 C2CD3 DDX41 CKMT1B BNC2 NOSIP IGF2BP1 PCM1 DAAM1 NDUFS7 ZNF700 MYL12B INA HELZ SRPK1 KDM5A RPL31 MICAL3 WDR5 MYO1C ZNF207 CYB5R3 ESS2 CD109 DNAJA3 PDHA1 TBC1D31 PDS5A PPP1R12A PCID2 LORICRIN RBM4B SYF2 ARPC4 ATP6AP1 SUN2 PPFIBP1 ATXN2L RPL36A NME1 WIZ CLASRP CIT SRSF6 FOXC1 RALY VAPA STRBP VIRMA TRPM7 FRA10AC1 RPS15A VAV3 SMARCA5 ERCC3 MOXD1 SEC24C ZFC3H1 NKTR TMEM43 CDHR1 UTS2 RPS15 RRP12 SWAP70 ATP1A1 SH3BGRL2 COBL PRKACA ATP5PB TTN ILF3 USP7 PCLO SNRNP40 C3 LRCH3 OR10J1 DDX17 SEC16A CCNYL1 STK25 BLMH ABCF1 ACAD9 DDX21 MARK3 NUDT21 HADHB EWSR1 RNF41 EIF3M WDR83 CALD1 SIPA1L2 IDE PPIL4 CHI3L1 SPICE1 PRPF4 MUCL1 SSR1 MYOM1 DHX30 IMMT RNPS1 RPL26 RPL12 ELAVL4 XRCC6 SGF29 AKAP1 YAP1 ACLY MRPS23 ZC3H13 AFAP1 FASN MYO1B RPS3A RPRD2 RPL13 RTCB ATAD3A EIF4B PLCG2 SMC4 OGT DST GNG5 MOGS DLAT KIF23 PELP1 SEC23B RAC1 GTF3C4 AFG3L2 NEFL HTATSF1 RBM17 DAP3 B3GALT6 ITPR3 MYO6 NOM1 UPF2 PLCD3 MRPS7 CSTF1 RPSA LCP1 TUBB8B COXFA4 DNAJC8 POLR2B PHGDH SUGP1 HNRNPH1 DNAJA1 RPRD1A BSG KIAA1671 SRSF1 HLA-B TJP2 RACK1 MAU2 RFC4 HERC2 PKP2 NIP7 FAM171A2 CRABP2 CWC27 DKC1 GTPBP4 CCT6A AP2M1 CD2AP CTBP1 RBM10 ALKBH5 YTHDC1 SF3B1 THOC6 SERBP1 ARF3 RPLP2 EPB41L2 DNAJC10 DNAJB6 SF3B6 SMARCC2 SYMPK CCNK DOCK8 LCK EIF3E LARP1 SEC13 PRRC2B PLEKHA7 PSMC5 RAB35 H3C12 U2SURP PSIP1 ACTG1 GPATCH11 INTS10 SF3B2 CYTH3 RPL10A LRRFIP2 MIB1 INPP5K CSNK2A1 NCBP1 STEEP1 FIP1L1 TRIOBP ZCCHC3 CCAR2 PNP DCTN2 DCTN4 GNG7 DDX1 MYH3 RPS16 TFIP11 EPB41L1 SNX4 NCBP3 FTSJ1 RAP1B HDAC1 HNRNPH3 LDHA PCGF3 KIF2C EMD RRP1B MYO5A EPB41L3 UACA RUVBL1 GAS2L3 PARP1 TUBA3C THOC1 NCBP2 RPS25 RPL30 TPRN PTCD1 FAM50A RPN1 TYMP SSBP1 CKAP4 AP2A2 SNRPD1 PSME4 CEP55 IGF2BP3 MOV10 MYEF2 TPM1 PHKA2 ENO1 PRKAR2A CACNA2D1 RPL7 CPSF3 CDC27 SF1 MRE11 UBAP2L PRPS1 ISY1 ENY2 MPDZ FNDC3B MRPS18B ICMT LACTB FNBP4 ARHGAP21 MRPS6 CTBP2 SNRPC PICALM GPATCH8 MYL10 TPR POM121C CSNK1E RPL24 PABPC4 FBL GNAI3 TXN CAD LONP1 RPL39 CUL3 SEPTIN9 GEMIN4 CFL2 DAPK3 MKRN2 EIF3C DGCR8 DOCK6 PPIH SPECC1 GLE1 ATP2A1 PRPF31 ARHGEF2 ZC3H14 SON SNU13 CDK11B ACTN2 CCT3 PRCC TRPT1 GNAQ WTAP MFGE8 YWHAE RPL23 PGAM5 ABCF2 SCAF11 SNRPB SERPINB5 LRRC59 EEF2 SMR3B CWC15 PALM DDX46 RP2 YAF2 KEAP1 LDHC RSRC1 BCLAF3 EIF4A1 U2AF1 CSNK1A1 CCNY OR11A1 RPS6 MACF1 GNB2 SLC25A19 PROCR SLC25A13 RPS14 POLDIP2 CHMP1A NCKIPSD USP9Y RUVBL2 DLG1 METTL13 SATB2 PHACTR1 SPECC1L GCC2 ECM1 CNOT1 MYBPC1 YWHAG ACTR2 SYNCRIP LARP1B MRPL15 HBB U2AF2 MRPL38 AMOT MRPS22 GOLGA2 MYH9 INTS14 PSPC1 A2ML1 MRPL39 YLPM1 FARSB CRACD NUCLEOLIN CAT PPIA CD55 GNAS CEP135 SMARCC1 LETM1 RPS9 MRPS25 ATP1B3 CFL1 RPL6 MYH14 FAM171A1 GNAI1 LUZP1 C1QBP CLASP2 MT-CO2 PPP1R12C VDAC3 PAXBP1 BRPF3 RBM39 CAND1 TUBA1B THOC3 GDI2 PPP1CB POF1B EEF1D SMC2 EIF5A CAPZB CEP120 SRSF10 UPF3B SNRPB2 CDC73 EEF1B2 GPD2 ATXN2 GNA14 CAAP1 DHX36 ITCH DCTN5 MRPL19 CLK2 PDE8A NHP2 MYO1E RPL35A TUBG1 VCP ITPR2 NTPCR PRPF38A HOXD13 HBD CACNA2D2 RBPMS PATJ KPNB1 FXR2 NOP56 TMEM132D HADHA DYNC1H1 CSNK1G3 DYNC1I2 LRPPRC HNRNPUL2 ITGB7 PRP4K SRRT ACTR1B CDC40 DDX3X DHX8 LAMTOR1 GNAT3 SLC25A6 PHF3 RTRAF RPS11 UBTD1 RPL7A CCT8 SRSF2 LARP7 RPS13 TCP1 TLN2 WDR1 ADD2 PIK3C2A RPL18A CMAS SLC25A11 CYFIP1 EXD2 YWHAZ CYFIP2 PCGF5 SCRIB GATAD2B LYG1 PLEC NIN CFAP20 TMED10 SNAP23 TIMM50 LRWD1 NISCH FYTTD1 TRIP12 UBB MRPS26 ACTC1 ARPC1B MTA1 ATAD3B MYH4 MCTS1 NKRF EIF3F CAPZA2 LRCH1 SRSF8 RPL17 PLXNB2 NEFM CTSG SNRNP35 NDUFB10 WDR6 CRNKL1 MRPS2 CCDC138 CPSF1 PHB2 SRP14 IGLL5 PPIL2 PHF5A CSTF2 EIF3B FCGR1A FLNA AKAP9 HNRNPH2 STOM SEC24B SFSWAP DHX57 DDX39B RBMXL1 SOAT1 SRSF5 THOC2 TJP1 MYH7B RELA RBM8A RYBP CDKN2AIP IK LMNB2 CTTN ZKSCAN8 LRRC7 SRBD1 MRPS28 ACTN4 UTP15 HNRNPCL1 HNRNPA0 WDR33 PRPF38B RRAS AP2A1 YES1 CHLSN CLTCL1 GAPDH ZFR MRPS34 MED4 ENAH SCAF4 PDLIM5 FLOT1 PRPF8 MAP4K4 SLC25A5 TUBB ARGLU1 DLST CHERP CDK13 RRBP1 H2AC8 ZCCHC8 PCBP1 EDC4 PDGFD NOP2 PPP1R9B EFTUD2 OGDH SF3A3 CPVL RAI14 PRKRA RNPC3 TNNC2 SLC25A12 CDK14 MRPL4 SHROOM3 RAB25 HAL SLTM MYO19 MAP7D3 TOP1 C1orf167 SLC25A18 ERH RAB13 GGH SRSF3 CORO1A EZR DHX16 SRSF11 AHNAK AK1 CACTIN RBM33 THOC7 SMPDL3B SRRM1 METTL3 LMO7 MPZL1 ERLIN2 POLRMT KLC2 VDAC2 POLR2A PAWR NEB ARHGAP11B ITPRID2 LRCH2 YTHDF3 PHLDB2 EEF1A1 FUBP3 DUSP11 CCDC9 SACK1H SSH2 RPS12 ZNF608 HNRNPK SHCBP1 CPSF6 RPS20 SRPK2 SVIL CAPN1 EP300 RACGAP1 RPS18 GTF2H1 MRPL10 AIF1L RBM5 SCAF1 C1orf35 NCAPG2 SMC1A TRA2A TRA2B CEP131 TASOR CTNND1 SNRPA RPS4X PRPF40A SVIP SNRPG RAP2C AFDN RPL11 FLII PPP1R12B PLS3 ARPC3 HNRNPL EIF2AK2 HNRNPR RHOT2 HNRNPUL1 FARP2 ANK2 FARP1 CWC22 UBQLN4 RNF40 GNAI2 PTPRG CACYBP USP9X AUTS2 SETD2 TADA2B PGM1 CKM FMNL2 GGCT HNRNPD HNRNPDL MAP7 PLEKHG3 CCT7 TYK2 RNF151 RPL29 PPP1CA MYADM ANXA6 NAV1 KTN1 RAC2 SPTB DCP1A LONP2 HSP90AB1 RBM15 DHX38 ANXA2 PPP3CB TSLIG3B DDI2 GNG12 PPIE NAV3 PPP1CC CCNQ SSB WWP1 NEXN DSTN PCDH7 UBAP2 ERBIN DCTN1 AP2B1 TMOD3 PRSS3 ABLIM1 ATP5PO SUPT6H LMNB1 SART1 STAU2 EFHD1 SSU72L1 RBM12B SPEN RPL5 ACTL6A P4HB RPS27 CD59 LIMA1 BAG3 KIF5C XRCC5 PDCL POLR2H RPL10 RBM14 CDC42 MKI67 CLINT1 TOP3B H4C16 KPLCE TRIM24 KIF21B MTHFD1L DLD ATP5F1B LIG3 GNAL SNRPA1 MYBPC2 PTBP1 DDX20 HOMER1 GAPDHS CAPZA1 DAPK1 PEX14 CPA4 GNB3 MAZ RPS8 PSMA6 EEPD1 LYN CTNNB1 CBLL1 ACTA1 PIP4K2A CLK1 DNAJC13 ATP5F1A JMY WBP11 SFPQ YWHAQ TRRAP HNRNPC ATP6V1E1 CCDC12 MTFR1 PNN ZBTB2 PRDX1 NRM STXBP4 GEMIN5 CADM1 SNRNP48 NUFIP1 CTNNA2 USP42 CPSF4 FAM32A MSH2 GPI OGG1 GAR1 ALDH18A1 DDX54 TARDBP CSNK1G1 CEPT1 HNRNPM FYN GSTP1 FMNL3 SMNDC1 PIP GNA11 TMPRSS9 ILF2 MRC2 SMCHD1 POLR1A NME2 SRSF9 DNMT1 AKAP8L PALS2 FUBP1 RSL1D1 MYO5C GJA1 EPPK1 EXOC4 TMOD1 MCM7 MPRIP EEF1G THAP11 MAP4 GNB1 DLG3 C19orf47 SREK1 HMOX1 TMPO AP2S1 LSM6 DOCK7 ALDOA EXOSC10 MYO1F TTC14 USP54 TWF2 IRF2BP1 SNRPD3 AMOTL1 PPHLN1 BUB3 HM13 DNA2 BCLAF1 NCAM1 ZNF24 AQR NPEPPS DSG2 HSPA8 FRG1 RANBP2 THRAP3 HCFC1 LSM7 DDB1 TFAP2D RPL19 RANGAP1 MYH2 INTS6 EHD4 MTX2 ATN1 BTBD9 MTREX ZC3HAV1 EIF4G1 MYO1D RPS24 PGK2 EXOC5 DUS2 NKAP GTF3C3 DENND5B GNB4 CDSN RAP2B MAGED1 STRAP WRNIP1 RBBP5 MYL6 KIFC1 HACD3 SLC25A4 RIOX2 TOLLIP ZC3H18 SEC63 CPNE3 CGN RPL38 RBM22 FAM184B SELENOH LSM8 RADX CHTOP TPM3 TNIK PKM RPS3 RFC5 CSTF2T UHRF1 MATR3 NPM1 HBZ OCLN SLC25A3 THOC5 PHB1 CHCHD6 LSR GTF3C1 MPP7 TPI1 CASK PHRF1 EFHD2 HTR1A SMC5 RPL35 VDAC1 RPRD1B HNRNPA1 G3BP1 SLC16A1 GBF1 XRN2 RECQL GPATCH1 CHD4 TARBP1 BAG4 RPL8 PTPN13 LSM12 PSMB3 UNC45A SMARCA4 RPL36 PGK1 TWF1 CORO1C SF3A2 SNTB2 LRRFIP1 PUF60 CCT2 UBL5 ERLIN1 MROH7 CDC5L CAPN5 PTBP3 SDHA EFR3A PPIL1 SKI SAMM50 LIMCH1 CLDND1 CNTN1 KPNA3 LSM2 GRN AGO2 ZBTB25 PPP1R9A ZC3H11A BUD31 MED23 TMOD2 RPLP0 SF3B3 BCAS2 HSP90AA1 SPTBN2 RPL21 DHX40 BTN2A1 NDUFA13 HSPA1A TDRD3 ACTR1A EIF4A3 XAB2 HIP1R CNP ATP2A2 EEF1A2 RPL27 DDX23 NONO DDOST GOLGA7 TP53 NUP153 PGM5 KRT10 LZTS2 PYGL BAG2 SNX9 ZNF326 TPM4 NUFIP2 SF3B5 DDX50 SNRNP200 SLC1A5 DDX5 SF3A1 SAP18 ZNF638 CLTA TECR HNRNPA3 PALM3 LYZ RFC1 RPS5 ARPC2 ATP2C2 TKT RBM42 PKP4 RRAS2 PDCD7 ADAR NRAS ECT2 CSNK1G2 SPATA7 CKAP5 SYNE2 DCAF7 SIPA1 PLD2 SMARCA2 PRDM10 RPS23 RPS26 YBX1 CDK10 SEPTIN6 CBX4 METTL14 AKAP17A DHX35 RBM45 PURA CASC3 TOE1 ZNF639 SIPA1L1 RPL3 PRKDC SLU7 PABPN1 PI4KA ARPC5L SPTAN1 RBM6 PDHB MAPK13 MSH6 LUC7L3 GNAZ TMEM33 BRIX1 EXOC2 PCNT TUBA4A ACTN1 PLRG1 DYNLL1 IRS4 YBX3 COL6A3 WBP1 RERE S100A11 HSPA5 MAP7D2 FLOT2 PRPF6 CALM1 PLK1 PGAM2 ZMAT5 MRPS17 ARHGAP11A MYO1G TNNT3 HMMR CXADR ADH1B KHSRP MTPAP YTHDF2 UTRN MSI2 GPRIN1 SMARCB1 H1-4 SAMD1 SNRPF PRPF19 SMN2 IQGAP1 MYL1 CSNK2A2 ATP6V1B2 CTNNBL1 WWTR1 RBM27 CSDE1 USP39 TRIR TUBAL3 LENG8 CUL1 PEAK1 RALA SF3B4 CKAP2 MYO18A RAVER1 LSM4 RNF2 RPL14 SAFB KDM1A PRDX2 COL6A1 SBSN ARHGEF11 NUDT16L1 CSTF3 GRWD1 MTA2 RPL4 RPS19 INTS3 ATP6V1A PPP2R1A TCOF1 MYH8 HSPA9 RBM7 TBR1 TPM2 SRSF4 SRSF7 MTHFD1 MFAP1 ZNF318 SEC23A TAOK1 NF2 CSNK2B CHCHD3 RPL34 SLC3A2 PATL1 DDX39A ESCO2 COIL PCBP2 CLTC FGD6 HLTF AKAP8 CPSF2 VIM TIA1 MYH6 LRRC1 FABP5 FAM120A SUGP2 TRIM28 RPL28 CSNK1D ACIN1 SMC3 MAGOH SIPA1L3 MYLK MYH11 RP9 ENO3 MRPS35 PUM1 CANX FMR1 ZNF609 DHX34 MCM3 GRK6 GFAP HSPD1 GNA13 TWNK PIK3R1 RPL23A SAFB2 EFR3B CHD1L CAPRIN1 CTNNA1 AZGP1 AIFM1 KHDC4 ZNF830 RBBP6 TEX10 CDH2 KIF2A PRRC2A PPIG RAP2A PRRC2C RFPL4A BOD1L1 PYGB CDK1 PABPC1 RECQL5 DHX15 ATP6V0A2 RPL27A KIF5B LMTK2 FBRS SNRPD2 RBMX DHX9 TCERG1 GGT6 WRAP73 MDH2 EIF3A FXR1 CKB TSLIG3A GRSF1 CCT4 PPIL3 RING1 RAB5A ZMYM4 RBM26 NUP155 PALS1 ELAVL1 RBM25 SACK1D TUBB4A APOBEC3F G3BP2 DDX6 DGLUCY KIDINS220 RBM15B PRDX6 KIF1C RPS29 FBRSL1 PCBP3 CCAR1 ARHGEF12 CIZ1 PALM2AKAP2 ALYREF RPS10 PACSIN3 NCKAP1 PRR3 ZMAT2 B4GALT2 RPL18 SSR4 GNL3 SMG6 INTS13 MGST3 ATP5F1C MYO5B ADD1 EIF3D STOML2 MCM5 GTF2I NUMA1 SRRM2 RBFOX2 SLC25A1 YWHAB RNF20 ATP6V0A1 TP63 RPF2 RPL13A HDLBP H2BC12 MARCKSL1 DACH1 MYH7 LMNA C1orf198 LUC7L TPX2 IMPDH2 LIN7C MEPCE LIN7A SUZ12 SNRPE CDK12 SFN IGF2BP2 TRIM27 ACTBL2 MYL11 PPWD1 ACTR3 WWP2 KIF7 FAM50B CWC25 HSPH1 SRSF12 UQCRC2 MYH10 MYH1 PRSS1 DDX42 TAF15 ABCD3 TNKS HDAC2 CORO1B USP10 HNRNPAB KHDRBS1 ARPC1A HNRNPU LUC7L2 RAB3D ACTA2 UBQLNL CPSF7 UBTF MYBBP1A RPL15 SUN1 PRC1 ANXA1 FLNB PRPF3 HNRNPF PIK3R2 POLDIP3 HNRNPA2B1 MYL6B PYGM RFLNB MRPS27 RAD50 LARP4 ADD3 CCT5 BTBD3 RPS2 BUD13 STT3A RIF1 DBN1 HNRNPLL KHDRBS3 PRMT1 TBC1D24 HSPB1 SEC61A1 ACTB NCOA5 CEP170 SIN3A FUS SNW1 DROSHA RCC2 EPB41 SNRNP70 MARCKS SPTBN1 UPF1 PPP1R18 RNASE7 SMU1 ITPR1 PGAM1

Column: media-2.xlsx-Sheet1-Unnamed_10
Genes (1114): PPIL4 TDRD3 RBM39 FLOT2 LRRC27 GOLGA2 KPNA3 TNIK HTATSF1 EZR CBLL1 POLR2A FABP5 SUGP2 RBM6 NUFIP2 SREK1 MYO1B LRCH2 BTRC UBE4B SNRNP48 RBM15B FSIP2 DHX38 DNAJC8 ELAVL1 MRPS2 RPS2 SPTB TAOK1 BAZ2B TMOD1 ATP5F1A NRDE2 NEFL ZNF862 DHX34 HSPB1 DNA2 RPS12 USP39 XRCC5 SYNJ2 PAWR MSH6 RECQL5 UBTF RNF2 YWHAZ CCT4 SCAF8 CDC40 NONO PHB2 PPIL3 KIF23 SUN1 TRA2B RERE PIP5K1A BCLAF1 KRT78 CLTC FNBP4 RBM7 HDAC2 MAGOH FAM120A NTPCR NUFIP1 NKRF GATAD2A RRBP1 SRRT USP9X CEP131 POLRMT DDX54 DNM2 TECR H4C16 PPP3CB HSD17B4 MRPL19 GRN SMC2 NOP56 VIM PATZ1 SMC4 SRSF6 SCAF4 SMARCB1 CMAS FER ERCC3 SRSF12 GLE1 RNPC3 PABPC1 MYO19 NAF1 RAB35 HNRNPK MAP7D2 MYO5C FBRSL1 LRWD1 DBN1 NBEA RBL1 MAP7 GATAD2B MYO1E CACTIN DAP3 TUBB RBM8A N4BP2L2 FAM32A RANBP2 CDK11B ATP2C2 MTFR1 BLMH FAM216B RPL12 GPATCH11 TUBAL3 CLINT1 KALRN ATXN2 PRDX1 SRSF1 FIP1L1 MYO1C NUCLEOLIN SF3B2 PALS1 NOM1 LMNB2 DDB1 ZC3H10 CWC27 KHDRBS1 SAFB2 KPNA1 PRPF31 SF3A2 GNB3 AZGP1 MYO1D CCT3 OGDH MPO STT3A NIP7 TRRAP CKAP2 YLPM1 RPS16 HNRNPUL1 DLG1 CDK12 NCOA5 CHCHD3 SAP18 C1QBP PRPF4 HNRNPR SDE2 TASOR2 HSPA8 OR10J1 LIN7A FARP1 DHX35 ACTBL2 RPS9 CACYBP BPIFA1 RNF220 RRAS2 HNRNPLL CIZ1 RPL36A MYL12B WDR91 ILF3 SCO2 ZNF639 RPS28 ZNF700 LIN28B DYNLL1 HNRNPL RPL24 ETNPPL IMMT RNF40 AKAP8L RFC5 EFHD2 SFPQ FAR1 GARIN5B MCM3AP DNAJA3 MYO5A LSM8 RUVBL1 SSR1 CCNQ BCAS2 SNIP1 CTNND1 RTRAF EDC4 DDX21 SPECC1L RPL11 AKAP8 LSM4 PPIL1 SELENOH NUDT16L1 YWHAE SNRPB RALY SDHA PCGF3 PUM2 MYEF2 EEF1A1 BSG INTS6 RBM26 PPIL2 GIGYF2 SRBD1 CSTF2 PTCD3 LMNB1 RANGAP1 ITPRID2 SEC13 ZC3H7B NEXN GNAS KIAA1671 WWP2 RADX DHX40 EEF1G SETX HBD CCDC158 MYO6 CLK2 SRSF10 DNAJC16 AMOT EIF4A1 CAPRIN1 PHF5A RBM45 LRCH3 COIL RPL7 RPS18 RPSA PRRC2A CCDC12 RPL8 PRPF6 RPL28 MAPK13 SLC25A5 PABPN1 RASGEF1B FAM50B SYNE2 NHP2 MSI1 CTNNBL1 KIF5C PPP1CA RPL17 DROSHA EIF3D METTL3 DHX9 CFL2 RPS20 MRE11 FUBP1 PTBP1 TPX2 PRPF19 CASK MAP7D3 GTF2I HNRNPUL2 TMEM132E PPP1R12C MFAP1 RPS10 UBAP2L IGF2BP1 MEPCE TADA2B CPSF3 EFR3A ACIN1 SH3BGRL2 LORICRIN VDAC1 FRG1 SMC3 TARDBP DDX3X SMARCC1 LARP4B CYP2F1 MRPS22 SNRPA1 HNRNPH2 HNRNPC LONP2 PKM RSRC1 SLC4A1AP PRPF38B SNAP23 MCM3 CROCC CTBP2 ATXN2L WRAP73 DDX23 H2BC12 LRPPRC GPATCH8 BEND5 MRPS17 LUC7L2 SF3B3 INTS10 PPWD1 SF3B6 CCT6A CCT8 PRKDC XRCC6 H3C12 TIAL1 MYL6B PHACTR1 SNRPE SRRM2 DDX49 GNL3L PARP1 VIRMA SNRPG IRS4 GTF2H1 MAGED1 RPLP0 CHTOP MUCL1 ARPC5 MRPS9 SMPDL3B ACTR1B PGAM5 MPRIP THOC7 NUP214 FLNB CBX2 RPS19 INTS13 GRAMD2A PLEKHG3 DNAJC13 CPSF4 HNRNPH1 CEP85 PHLDB2 PDLIM5 MYH10 G3BP1 DHX30 SIPA1L3 NIPBL RPS25 SRSF8 DYNLL2 MTREX EPPK1 EXD2 GEMIN4 DYNC1H1 STEEP1 SF3B5 OGT DSG2 PRSS1 MRPS35 SSR4 RBMX2 ZFC3H1 PSPC1 SPTAN1 ISY1 CPSF1 LARP7 NCBP3 BUB3 LMNA CCT5 HDAC1 TXN POLR2B EPB41L3 MDN1 TFAP2D TIMM50 SEC23B ERLIN1 TUBB4A CATSPERT AKAP17A MYO18A NCBP1 ADAR ATAD3A CAPZB HNRNPAB GTF3C2 ZNF318 ATP5F1C TAF15 EPB41L2 RPL4 RSL1D1 UBB CRNKL1 SON DNMT1 ALDH18A1 DSTN USP42 CAD LRRFIP2 ZNF608 DOCK8 MSH2 LSM12 RPL18 PRSS3 U2AF2 SUPV3L1 PTPN13 UBL5 CLK3 ACTN1 SF3A1 AP2A1 EIF4G1 GPATCH1 UPF1 CUL3 RPL5 POLR2G HNRNPCL1 SNRPA SPECC1 SLC16A1 XAB2 SPATA7 ECM1 MYO1F SKI RPL7A DDX1 CHERP SRP14 AMOTL1 NKTR IGF2BP2 G3BP2 NUP188 LRCH1 DSG4 CDK2 DOCK6 RAVER1 MOV10 NKAP RBM25 USP10 AIFM1 PIK3R2 SHROOM3 EIF5A ILF2 ZMYM3 EIF4A3 CTBP1 SNRPF EIF2AK2 YWHAQ CPSF7 CAPZA2 NPM1 ZCRB1 ARPC2 RP9 PLRG1 CSTF1 UBQLN4 SF3A3 RBM5 ATN1 PAXBP1 CCT2 METTL14 TNS3 PUF60 TRPM7 ATP6V0A1 ZNF638 VDAC2 MTA1 ACTN4 ITPR1 DENND5B KIF2A ERLIN2 CAAP1 ACTA2 C1orf35 POLR2H TPM1 ANK2 PCGF5 CCDC174 PLK1 YBX1 DKC1 MKRN2 KPNB1 RPL15 RPS23 RPS3A RRP1B B4GALT2 MED23 S100A11 HADHA SLC25A6 CFAP20 CBX4 PCM1 RTN4IP1 RPS6 HELZ SIPA1L1 SRRM1 CEP135 PPP1R12A LAMA2 ABCD3 SCGB1D2 HNRNPA0 DHX57 RPS15A ZBTB25 PPP1R9B POM121C KDM5A HSP90AB1 SPTBN2 CSDE1 RHOT2 CTNNB1 RBM14 PPHLN1 HAL FXR2 ABCF1 PDE6C LARP4 ZC3H18 SMU1 SNRPB2 CRACD RPL13A BAG2 HNRNPM HSPA2 HSPA1A ANK1 TOGARAM2 LSM6 SRSF5 CSNK1D SMARCC2 THRAP3 RBM4 FIG4 CDK10 SETD2 TCERG1 DHX15 SCAF1 SATB1 ARPC4 TWF1 PRC1 ZMAT2 MSI2 PLS3 TMPO VCP RPL6 DDX17 ZC3H14 LARP1 AUTS2 NEFM SRPK1 MATR3 MLIP RPRD1A RPL14 STAU1 RP2 AP2A2 DDX50 SRSF11 CFL1 ZCCHC8 GEMIN5 PPIG DCAF7 SMG6 CDC5L SLU7 CCAR2 RBFOX2 RNASE7 TUBA3C PKP2 MICAL3 BRIX1 RING1 FYTTD1 SLC25A12 RPS14 PTCD1 GNAI3 DLST FGD6 RPL10 RBM17 CACNA2D1 MYBBP1A PCF11 RPS27 CORO1B THOC2 RPL18A ATAD3B CWC25 RPS11 TRIM28 BNC2 SNRNP40 CEP170 SMNDC1 WBP1 LIMA1 ELL RBM12B SLC25A11 CRTC2 ZC3H11A RAD50 SBSN ITPR2 RBBP4 BCLAF3 TRIR TMOD2 DDX39B HNRNPA1 RPN1 ERH RPL39 SRSF2 MPP7 ZG16B RBM15 TWNK CHD4 TJP1 RBM42 TTC14 CSTF2T RTCB DHX16 FNDC3B CLASRP SACK1H PLEC SPEN PHRF1 SNRNP35 SUN2 PRRC2C PTBP3 HSP90AA1 DNAJC10 GTF3C3 PNN DNAJA1 SNRPD2 CWC15 PPP1CC DDX5 DOCK7 AQR EPB41 TOE1 BUD13 CPSF2 ARHGAP11A RBPJ RPL26 RPLP2 GFAP WBP11 RPL23A EP300 TRIOBP RPL34 SMR3B HAUS7 RPL29 HACD3 PRP4K PKP4 RPL21 MYL1 MAPK10 FARP2 SNRPC HERC2 LRRC15 SMARCA5 PPIE THOC1 GTF2H4 HNRNPF FXR1 MRPS34 PPP1CB SRSF4 KHDC4 CDK14 ABCF2 TPM3 BOD1L1 SLTM EEF2 GAPDH TRIP12 FMR1 SNX9 RPRD1B PURA FUBP3 ALYREF PHF3 FLII ZC3H13 DACH1 FAM171A2 SIN3A SNRPD3 RPL27 UPF3B ITCH LCP1 DDX39A PABPC4 HNRNPA3 RUVBL2 CPA4 CCAR1 SMC1A CALD1 TFIP11 PPP1R9A RBPMS HIRA TRA2A RNPS1 RCC2 RPS8 CSNK2A2 YBX3 PRDX2 ARPC1A LARP1B RAP2A LMO7 CSNK2A1 YTHDF3 TRPC1 SNRNP70 SIPA1 HNRNPDL WDR1 ZBTB2 EIF4B ITPR3 HSPA9 SEC24B SEC16A RPL23 PUM1 RPRD2 LYZ DNHD1 LUC7L DDX20 CYFIP1 SF3B4 FAM50A WDR83 SYF2 CTTN TFB1M WWP1 RALYL VAPA FBL CDK13 THOC3 S100A2 TBR1 HNRNPA2B1 BUD31 CWC22 UBAP2 FBRS CORO1C PRPF38A ENO1 RPL10A YTHDC1 HSPD1 RFC1 SYNCRIP MYH14 PDCD7 PPIA LYN KHDRBS3 ARPC3 CLK1 SRSF9 PCBP3 PCBP2 CCNK EMD ARPC1B YTHDF2 POLDIP3 DGCR8 CKMT1B SF1 RBM33 TJP2 USP7 RBM27 CSNK1A1 PRPF40A SEC24C NAV1 SPTBN1 PQBP1 CPSF6 NOP2 RBM4B SCRIB HCFC1 MRPL4 ENY2 NAV3 RYBP SVIL RBMXL1 SYMPK RIF1 SLC25A13 ATP1A1 ATP6V1A TSLIG3A GNA14 BTBD9 RPL26L1 SRSF7 MRPS7 PPP1R10 GNB1 RPS13 SUGP1 CCDC9 WDR33 CDC73 CLTCL1 ZNF326 WDR6 ZNF804A PIP FLNA ZNF609 SPATA20 CUBN SUPT6H DDX42 THOC6 SAFB NUDT16 CDSN PCBP1 UACA WDR5 U2SURP DDX41 EFTUD2 LUC7L3 ACTB SMARCA2 NUDT21 CASC3 MPDZ PCID2 WDR48 NUP153 RBM10 SFSWAP TASOR IGLL5 TMOD3 TCP1 DHX8 ACTR2 APOBEC3C ZNF207 CAPZA1 STRBP WDR70 CSNK2B HNRNPH3 SLC25A1 FUS MTA2 ZFR ENDOG CSNK1G3 HLTF KPNA2 TOP3B ZRSR2 H2AC8 JCHAIN PRKRA ATP2A2 SRCIN1 GRWD1 RBM22 ALG13 CAT TRPT1 SLC25A19 RPL27A RPS5 ZCCHC3 HNRNPU SNRNP200 FYN PAF1 MAU2 RBPMS2 LSM7 CHI3L1 HSPA5 ZC3HAV1 RAI14 THOC5 IRF2BP1 SART1 KIF1C MIB1 PRPF8 ACTR3 SLC25A4 SF3B1 RPS24 MRPS27 SRSF3 CTNNA1 MAP4K4 MTHFD1 IK SLC25A3 LSM2 RPL38 CDKN2AIP MTERF3 RPL36 ESS2 TUBA1B DDX46 RPS3 RPL13 FMNL3 UHRF1 ATP2A1 TARBP1 ZMAT5 ARHGEF12 PRMT1 MYL6 ARPC5L GNAT3 LUZP1 MKI67 TUBB8B CSTF3 SIPA1L2 KIN MYH9 HNRNPD ANXA2 NUMA1 PRPF3 SRPK2 AFG3L2 SNU13 KEAP1 RPL35A RPS26 ARHGAP11B U2AF1 GNL3 GNA13 XRN2 FRA10AC1 MCM7 EFHD1 PKN3 RNF41 ALKBH5 H1-4 DHX36 RPL35 ZNF768 CEPT1 KHSRP EWSR1 SMARCA4 FLOT1 POLDIP2 PATJ STAU2 MCM5 AP2B1 CNTN1 SEC23A TCOF1 RBMX YAF2 RPS4X SCAF11 UPF2 GNA11 RACGAP1 SNW1 NCCRP1 IGF2BP3 SAMM50 CCT7 HSPH1 DCTN1 CTNNA2 ZNF830 RBBP6 RPL3 TTC22 WTAP PPIH GNAI2 SNRPD1 MACF1 GNG12 STRAP
